Paper: PMC10812471
Gene lists read by software from the paper's tables and supplementary files (Rummagene). Names were converted to human gene symbols, whatever the organism studied; row order is not kept.

Column: antioxidants-13-00103.nxml-Table_2-Unnamed_2
Genes (16): ACTB PDHA1 PACSIN1 ATP5F1B CKB PGAM1 ENO1 GAPDH NEFL AKR1A1 SYN1 ALDOC CA2 GLUD1 SEPTIN11 GLUL
